Paper: PMC10319845 (part 1 of 8)
Gene lists read by software from the paper's tables and supplementary files (Rummagene). Names were converted to human gene symbols, whatever the organism studied; row order is not kept.

Column: mmc2.xlsx-GeneLists_231_GENEBINDING-35
Caption: SUM149 cells, we identified 3068 EZH2 peaks overlapping 1163 genes and 970 gene promoters (**Table S1**)  Table S1. EZH2 and NF-κB bound genes and active chromatin analysis, related to Figures 1 and S1
Genes (29): GAK JUN CCN2 FLOT1 TRIM46 H1-4 THBS3 HLA-DRB1 CTNS KDM5A PLEC FOS DDAH1 LYL1 SBNO2 NFIX IER3 CUL3 CDC27 GH1 ANKRD24 H2BC5 FOSB CCN1 EZH2 TRMT1 MUC1 TRAF2 TAX1BP3

Column: mmc2.xlsx-GeneLists_231_GENEBINDING-127
Genes (105): ZNF664-RFLNA EZH2 CDH22 PRRT2 DIPK1A REL PAGR1 TNFRSF6B POLA2 LARS2 MAD1L1 FBXL13 ZNF664 TNFSF13 FRMD6 THBS3 FBXO48 HECTD4 SGCE UBTD2 FAM111A GH1 CCDC85C PEX14 GPBP1 B2M NUDT4B MAFF MAZ PTK2 KDM5A AFAP1 AOAH KCNN1 TNFSF12 PXDN CKAP4 SMYD3 ARHGEF39 TP53 NFKB2 LIF RCOR3 FGFRL1 CA11 MORC1 CCDC124 TMEM184B PRDX2 SHH CD83 SVIL ABR DYRK1A JUNB WRAP53 APLF SLC75A1 CCDC92 GDNF CFAP91 ABLIM3 CDC27 CCDC107 CCDC88C TGFBR3 TYW1 TM9SF4 AMMECR1 MTMR14 CAPZB IRF2 SQSTM1 EGR1 TRAPPC3L F2RL1 ARFRP1 TNFSF12-TNFSF13 NUDT4 TNIP1 MEN1 RANGAP1 CEMIP ADARB1 HPCAL1 ERI3 SLC66A1 ASB2 CKM RTEL1 MAP4K2 ZC3H12C NOP14 PEX7 SCAP TRIM46 BCL3 PDGFC ATG16L2 HLA-DRB5 HLA-A MUC1 SENP3 HDAC9 IMMP2L

Column: mmc2.xlsx-GeneLists_231_GENEBINDING-NFKB_Union
Genes (2434): TTLL11 ZNF146 UBN2 CCDC141 DUSP1 KBTBD7 LZIC NTM ACP2 NBDY TRIM37 ZFP36L1 DAB2IP BTD RIN1 CNGB1 UQCRC2 AGAP3 EVX1 TP53RK STK38L MTA2 ATG2A PHLDA1 PPARD ZNF566 AGK MMP9 USP32 TGFB2 TMOD1 USP49 KLF11 RNF150 CDH4 CHCHD6 EEF1A2 ZNF697 PRRT4 IL34 ANTXR1 PTK6 ZC3H12D GRM8 CORO2B PHRF1 PARD3 NCEH1 IL10 KDM6B UNC5C NUP153 ETS1 THBS1 HILPDA SLC9A9 RAP1GAP2 SMPD1 GARNL3 PDE4DIP TULP3 RPEL1 NHS TRIP4 RPP40 GLIPR2 SIRT2 RBKS ACOXL GFOD1 GNA15 TMTC2 SAT1 RGL1 LINGO3 TNFRSF10C TUT1 CST1 SRGAP2 ATP5IF1 UBQLN4 CC2D1A ZBTB22 MKNK2 TPRA1 ENKUR LYN SPATA12 DARS1 GLIS3 ZBED11 JAZF1 NIBAN1 APBB1 PDE4C SLC35H1 OPTN NPAS2 EHD2 LMNB2 SLC13A3 RUSC1 MARCHF4 SKIDA1 SYNPO MCFD2 FBN2 SPTBN2 MT1F PTMA GCA UBA3 MEIS1 FLNA WDR83OS STAT5A MYO1C SHROOM2 NPRL2 TMBIM1 PEDS1 NAV3 RCAN1 MTURN ADAM9 MAD2L1BP BMP2K SDF4 CACNA1I TBCD QKI RBMXL1 SACS STOML1 PRKCE HYAL1 ADAMDEC1 CCDC28B PRELID1 CP SLC43A3 NIPSNAP2 RNASEK CELF5 SKAP1 AP1AR TPST2 SEMA3B EXT1 NXPH4 CCDC191 LPP PITX1 GBA2 EMC8 FANCI MR1 TXLNA CLPTM1L COL26A1 IL6ST DDC LHFPL6 PKN2 POU2F2 ACYP2 SPIDR SLC28A1 VMP1 KCTD13 TRIL GRK5 IRAG1 TMEM164 PPP1R12B NTPCR C6orf89 COX18 GRID2 ANXA10 RNF175 H2BC21 CAMKK2 BABAM2 BIK ILK RHBDL3 DGLUCY BBC3 ADHFE1 DNAJC3 SYT2 MAP4K4 TTC39A EPB41L4B LIMCH1 ALKBH3 INIP HLA-C MBP ST3GAL2 NEDD9 EEF1A1 KLHL30 PIK3C2B WDR74 PHC2 STARD10 S100A4 PDZK1IP1 MYOF APOBEC3A_B MOK RIMS1 KMT2E TLN1 PSME2 DPP3 HYDIN CTIF GRIK4 NTRK1 CDC20B DYNLT4 DOC2A POGLUT1 LAMB3 ACBD5 PKN1 NAP1L1 IL15 ADTRP EFHC2 MMP20 PAG1 STING1 ALAS1 GCSH TBCA PAK4 FSD1 CFAP251 KANSL1L PAX8 ITPR2 DENND4A OSBPL5 FYB1 RARRES1 SNAP23 SLC2A2 ATP23 BEND3 TMEM247 CLDN4 ZNF219 CRTAC1 CEP170B RBX1 SAA1 MAP3K13 PRKCH PPP1R15B MN1 LRRC58 SUSD6 ZNF678 TNFRSF9 IER5L PHF2 GTF2IRD2 ABCC4 MED13L PPEF1 MARCKSL1 TBL1XR1 TRAF4 SUSD1 C17orf75 PPP1R14B DUS1L MXRA8 PLPP4 BHLHE40 SORBS2 ZNF83 EIF5A COPS7B NBPF19 HSPD1 YJU2 MID1IP1 ADAM8 PI4KB DENND1A APTX HYAL3 ABCA10 ANPEP CSF2RA MFGE8 TNIP2 TNNC1 ARHGEF10L NFKBID CRAMP1 UNC13A RALGPS1 TYW1B CITED2 CCN4 EVI5L EMSY TCEA3 IRF7 FLI1 MARF1 YAE1 COMMD3 SMG9 COQ8B KCNMA1 XXYLT1 LCMT1 IFNAR1 BIRC2 KCNJ14 SEC23B LIMK1 RNF220 PTGER4 CLIP2 ARHGAP31 NR1D2 IL4I1 METTL21A HAO2 CXorf38 ME1 CORO7-PAM16 AP4M1 SYNJ2 GRIA4 GNA12 DPEP1 NEK8 SYNE1 ARHGAP23 BICC1 SGIP1 SREBF1 METTL27 PLIN2 WHRN SSTR2 EHD1 HEMK1 CHRM5 PKP4 ATP10A DNAAF2 DNAH2 GALNT18 TMEM273 PKIG RPTOR FRMD4A WNT3A TMEM115 ITGA2 ATG7 CAPN5 USP40 TMC1 POLR2L SPSB1 S100A10 RAPGEF1 DSE PPP4R4 GPR137 CAV1 MACF1 RGMB NECTIN2 TXK MYH9 TAF10 SLC3A2 TTC39C NFKBIB JADE2 CHD2 FAM193B OLA1 FAM171A1 ZC3H11A NBPF20 RNF145 AGBL5 TSPAN19 PDGFRA GPATCH4 PACS1 DDA1 CBFA2T2 IFT81 C1D PTPRN2 DDB2 DRAM1 IRF2BPL SMG7 BAZ1B TBC1D12 ABCC3 KRT8 PLCB3 IDE TRIP13 TYK2 KCNQ1 NRM TRIM16 SGPL1 TEAD1 KLHL25 PPARGC1B SMARCC2 PARP10 PPP1R9B MRPL14 SYP GNG8 STPG4 RPS2 TGM2 TMEM278 IL6 PHF10 DHX8 CRIP1 ABLIM1 TSPAN2 MAN2B1 CDK15 NR3C1 GPATCH2L SHC3 TUBGCP5 DHX37 KRTAP4-8 LIPJ SIPA1 FUT1 SCHIP1 SCD5 CDV3 STIM1 TAF4B TRIM55 UST JUN DDX31 KLF12 AK1 KIF1C CAST ANKRD33B SLC2A1 AHDC1 HDAC4 EML2 CCNL1 CSTF2 ADGRG1 MET GNG2 VIM NBPF10 TBC1D19 CXCL3 EFNA5 DLEU7 SAA2-SAA4 SLCO3A1 NRG1 DIXDC1 CYB561 PPP1R12A SPATC1 CCN5 CIC CSTL1 BCL9L ARMH1 ITPR1 CREBRF ZNF578 RMDN2 STAT1 EFHD2 TMEM51 CELSR3 WDR83 TMEM45B AHNAK CAMK2D PPID ARHGAP42 RELB PRKAR1B SLC9A4 CCND1 GNA13 HSPE1 F2RL3 ZBTB10 MMD DPF1 FKBP2 STX1B SLC24A1 SLC52A1 WDSUB1 FBXO32 ASPSCR1 ATP6V0A2 TPM4 KLHL21 TMEM170B PLXNC1 ZNF3 LRRIQ1 VGLL4 ATP6V1A PLAAT2 SIPA1L3 PI4KA ZBTB4 MTMR1 CYLD TNFRSF4 VAMP2 IGF1R CLEC16A AJUBA SMARCA2 CMIP SBK2 LRP4 CNOT12 RIPOR3 GPR39 MGLL TYROBP TNF THSD4 NMB SAA2 ERGIC1 SIRPB2 KLHL5 MICOS10-NBL1 UEVLD KCTD16 CHST11 SKP1 GTF3C4 AIRE SPATS2 NHSL3 PRR29 MASTL RTN4RL2 ZBTB1 HLA-DRB1 UBE2D3 GGT5 CALR WFDC5 CBR3 TAF13 KRTAP5-11 COL25A1 FXR2 SRGAP3 SYS1 TK2 APOBEC3B GGT1 UBE2H NAALADL2 H3-3B PRKAG2 RASSF4 U2AF2 TRIP10 CAMTA1 MMD2 NIBAN2 HNRNPA1 SLX4IP LACC1 DEPP1 RALB IL6R SARDH ECT2 PIM3 FAM167A CTBP2 SLC52A2 CTDSPL COL11A2 TNFAIP2 PXK CCDC163 BHLHE41 TAP1 PDZD8 SPECC1 PAWR RPL23A CASC3 PCDHGA3 CD9 PDE7B KCNN4 SH3TC1 RNASET2 LRIG1 IGSF3 ESYT2 CTSS SEPTIN8 ZDHHC20 FTSJ1 PLLP STYK1 DHRS7B AKNAD1 COX4I1 REPS2 CDKN2C C3 CRYL1 ZNF639 HIVEP2 TPCN1 TPP1 SPPL2A GOLGA6D TOX2 ZNF565 ARHGEF28 TTC27 UBTD1 ZNF546 PTPRM DPF3 IL32 PDE6B CCNJL GOLGA8Q GNAI2 POLR1C RAB11FIP5 MED29 PLEKHG3 RTN4 FLNB CYTH2 ELK3 PELI3 DNAJC10 HS6ST1 LIMK2 NDUFA7 EGFR RNF31 HDGF ETV7 IQCC RGS20 YME1L1 SORBS1 ARL14EP ACER3 FBXL18 KLHL36 NSMAF CFAP52 ANXA8L1 CDKN1B STK40 FNDC3B RAP2C FCHO1 MECOM FXN ZNRD2 EZH1 C5orf15 FRMD5 IL40 ITPK1 PFKP CRB3 IGF2 ATF7 ADGRF1 LIG1 ARL4A TRPV3 IMP4 RIPOR1 C1S ARHGAP24 LRRC7 VRK1 RMI1 PATL1 ANKRD13A OVCA2 TGM1 TMEM248 UMAD1 MT1B PKM BAG3 FDXR HDAC7 MEIOSIN TRIO PLA2G4C S100A5 POLRMT GNAO1 BACC1 ANTXR2 ZNF595 MUC2 KCNK9 ENPP1 ARMC7 KCNIP3 ARF3 TPSAB1 SEPTIN9 EDC4 COMMD3-BMI1 CLK2 HES1 WNT10A ANK1 NDUFC2-KCTD14 VSTM2L ATP5ME CC2D2A TTC28 COL5A1 ANKRD10 MT2A SEMA5A EGF MZF1 VPS39 MRPL30 NET1 APOLD1 PEBP4 NDNF DMXL2 NFATC2 BRMS1 HSPG2 CYC1 TFPI2 MAFA ST6GALNAC5 PAQR5 CCND3 FADS6 SMAD6 MAP4K5 CFAP54 RWDD2B MSL1 ABLIM2 SPATS2L PDLIM4 ARRB1 PRR12 MIDEAS ALPK1 NREP TSC22D1 CHRDL2 GKN1 DZIP3 MME OAS3 P2RY6 MCOLN2 NOP53 ACLY PRR11 ANXA2 TOP1 HAS1 EEPD1 ATP9A C2CD2 ABL1 SLC35E1 PGPEP1 ELOVL6 CRPPA RHBDL2 TIMM17B CRADD ATP11A C2CD4D GSTP1 SEC16A KLF10 NAA38 KANK3 CCL26 RMDN1 PTHLH GPR162 COL7A1 PNKD ODAD1 TRIM8 CIMIP5 NFKBIE ITGBL1 ADGRA1 SDC4 PISD ACO1 C4BPB DHRS3 ANXA5 IFT140 HGSNAT EHBP1L1 SIAH1 NRXN2 GOLGA2 CTC1 KCNS1 TNFRSF10A GAS6 LPIN1 WDR4 CASP10 RASGRF1 SPIB ECE1 FAAP20 TRIM25 AKNA SMAD1 TRAF3 NDE1 THADA CEP135 SPI1 ZNF763 HIP1 IFIT3 SYT1 MEMO1 TTC6 MRPL54 PLAU GPR37L1 WDFY1 AMER1 DNAJC12 MMAB H4C16 PAK3 PRLR IDUA CNTNAP1 ATXN2L HACD2 PITPNB SMURF1 G3BP1 GTPBP2 NCOA7 INPP5A TFE3 ANO1 ZBTB25 NBN NFIC TRAPPC6A CCDC93 RIOK1 SCN4A ZFAND3 PHLDA2 LAMC1 AGBL2 MXD3 NOCT AP4E1 RPS28 ELAPOR1 PTPN3 BEND6 NUAK1 GASK1B ARB2A C6orf132 PCBP3 CHST15 LTB CREB1 ZNF658 JPT1 NT5C THOC1 DHPS VEPH1 KLHDC9 PTPRR IDO2 FSCN1 SNU13 BORCS8-MEF2B PRR14 TIAM2 MVD LTBP2 FBN3 PRTFDC1 ADAR TAGLN2 CFAP74 SLC15A1 AVEN PALLD SLMAP KCNK12 PCDHGA5 SNED1 ATXN1 RPS10 ZBTB11 IFNGR2 GNB5 SLC35F2 CEP83 SFR1 PDZD2 EVC ATG13 SMTN NXN C1QTNF1 CDH23 CD34 SPAG9 SUCLG1 RP1L1 NBPF9 COL16A1 PTPN6 DGAT2 TUBA1C ARHGAP17 TESK2 ERN1 POLR2J2 OPA3 CHN1 LSM14B ARL6IP5 PHLDB1 TANK MAMLD1 RFTN1 ALDH5A1 FMNL1 FTH1 SUN2 STXBP3 ZNF267 ITGB2 RWDD2A SCAF1 TUBGCP2 TMEM161B SELENOM FCHSD2 ELL NHERF2 SCML4 ELMO2 CDKN1A LIX1L ABI1 TRIR CD276 CCDC159 BTN2A2 PRR5-ARHGAP8 SLC41A2 POLK CHD4 CXXC5 NT5M LRCH3 WASF2 SHARPIN INTS3 SLC17A9 P2RY11 TMEM95 NINJ1 TAB2 SH3BP4 EPN1 GFRA1 IFFO2 MVK ERAP1 MCCC2 RFX8 ANKRD17 FURIN SHROOM3 TJAP1 RBM27 MAPK14 FOS GOLGA6A PRKCD ANP32A CDK3 ARHGAP8 UBA52 GRIN1 TMC8 TTC23L MYBPC3 NAA50 RAB29 TSG101 VWA2 TMEM98 LAMA3 RAP1GAP MYADM CD99 SLC16A6 ZNF688 PDSS2 USP12 DAXX TMEM132A TPT1 EIF1 ENDOV FBLN2 MCM7 VPS37B CBX4 CCT5 CTNND1 VSIR FBXW8 ZNF641 ZSWIM4 PAX5 CXCL8 ZNF43 DNAH1 DNAJC8 NOTCH2NLR DNM1 PRDM8 AFF3 UCKL1 NEDD4L PTPRJ TMCC2 PFDN2 APOBR ARSA THTPA WFDC3 PRIMPOL RNF126 A4GALT CACHD1 GID8 MARCKS ADGRA3 NLRC5 DPYSL2 TXNRD2 KXD1 TMIE NFKBIL1 IRAK2 SERPINH1 GTF2F2 SLC35D4 RSRP1 ITGAE POLR2A AKR1B1 CPNE5 BPHL STRADA TRAPPC10 TCTN1 KRTAP3-2 WDR62 LRP1 SEMA4C TRIM35 SNAPC4 PCDHGA4 GLYCTK FBRS DENND2A DIAPH3 SPATA31F1 TMPRSS9 RAB22A ZNF366 RNH1 ADRA1B ANKRD46 RGS12 DAG1 MICOS10 PPM1F MAP6 ELFN2 AK9 ASGR1 ITGB5 KCTD14 G6PD AXL KLRG2 EPB41L1 SLC25A12 USP45 KLHL29 PCSK2 CFB LGALS8 CLGN ADGRG6 SLC43A2 TRIB1 NOL4L WDTC1 TTLL4 ANKRD55 ARHGAP26 BMAL2 ZC3H12A CYFIP1 TMPO CORO7 NAXD NFATC1 FOXO6 CCDC3 ITPR3 WNT2B OMP NRARP GBA3 ZNF385D COL12A1 COL17A1 MCMBP CDHR2 RPS10-NUDT3 PPP1R18 MKLN1 PLEKHA1 POU2AF1 CPNE4 CEP192 YIF1B FMNL2 ZFP91 RHOF IGFBP4 DCAF8 SAMD14 CAMK1G FGD6 ASAP1 TPRG1 CYP2F1 POMK HIVEP1 STAP2 TRIM47 MYO5A IL36R MPDU1 RFX5 ZFHX2 PLEKHG6 MIEF2 NXT1 LRRC49 PFN1 HSPE1-MOB4 TSGA10 TEN1 LSAMP USP3 FOXP4 LRP2 ORAI1 LY6K CLK4 MYO1F SLC37A1 FRMD8 KCNN3 TNS3 TIMP2 INF2 STIM2 FXYD6-FXYD2 CAPN2 MESP2 ACSL1 NFAT5 MAGI1 GADD45B DNMT3L CORO1C MUC5B MMP1 SBF2 MAN1B1 DNM3 PFAS NMNAT1 TMEM178B GNB1 TNFSF4 SHB TRIT1 GPSM3 WAC ARHGEF3 TJP2 CST11 PCDHGB1 H2AC20 PTDSS2 NOTCH2 CDKAL1 RNF213 TCF7L2 SRMS PLCE1 CNIH3 PWWP2B NOTCH4 HARBI1 HMGA2 VSIG10L UMPS CXCL2 SHCBP1L IPPK CFLAR LRP1B INO80C TBC1D10A DNAH12 CHRNA6 PRDM11 TOX ABHD8 UPP1 CRYM DLX2 BCL9 RNF19A EHMT1 PDE6D VEGFB E2F3 ZDHHC1 TNFSF8 OGDH H1-10 TPPP3 ACSL5 COL15A1 ZNF335 CLDN14 ZNRF1 CEP112 AIM2 TMEM179 DST ATP2B4 SLC8B1 HROB SLC25A48 TGFA RAI14 CATSPERQ KRTAP4-12 SLC12A8 PARK7 ERVV-1 AVPR2 PER1 TLR2 PXT1 FDPS EDN2 ALDH2 SH3PXD2A YTHDF3 SH2B3 GPR68 ZNF331 STN1 STRN COQ8A ZBTB7A PODXL BRAF INSR GNLY AMACR MLLT3 TINAGL1 ARNT2 LYL1 TRIM41 CDC14B LPIN2 CTSC MESD ARHGAP12 PEMT SLC30A3 TMEM50A TFDP1 RASGRP2 SHISAL1 CLNK FBXL6 GHRHR TRIB2 PCDHGA2 RNASEH1 FOXP1 KLC1 KRTAP4-11 IL23A TRIM2 MMP2 TMEM69 VEGFA ADGRB1 ENTR1 MSANTD3 MTMR7 VASN WNK1 JPH3 PPM1H KCNQ4 PGBD4 ZC2HC1C CAGE1 CDK6 EBI3 PLEKHA6 VAV1 UGCG MUC22 MAN2C1 PACS2 CAMK1D MAGOHB LFNG CLTC ALOX5AP SORCS2 LDB1 NECAP2 CLCN4 CCDC102A BCL11A ARHGAP39 PKD1L1 KMT2C TMEM132D ZNF605 FZD9 PSAPL1 KDM2A MPRIP FOXA1 APBA3 BRD2 RPS27A LRRC27 DUSP4 VEZF1 KLHL22 PIN1 SWAP70 HIVEP3 FAT4 EXTL2 CXCL1 FAM186A USP37 GALNT9 SLC37A4 RPS6KA2 TRMT1 VXN SPOP TMEM63B R3HDM2 RPL39L IL7 SEC24A MYL5 SSRP1 ATP1B1 GPX1 ROPN1L GNG7 KDM1B PAN2 HSF4 SIN3B BAHCC1 IKBKE PCLAF PALM2AKAP2 FBLN1 KCNJ6 SLC31A2 PCNX3 HBS1L MTR GALNT2 PDE4A EXOC3 ZNF114 PRRX2 PPIF ZNF608 NFKBIZ CXCL14 VMA22 CISD1 ZNF793 SHISA5 LMNA ZCCHC14 DUT GADD45A B4GALT5 PCIF1 CNN3 GLRX5 KDM4B SLCO4A1 FA2H CDC37 LGALSL ITSN2 H4C11 PPRC1 TP53BP2 TAF12 BNIP3 NMNAT2 ROBO4 EHD4 PDCD5 NFKB1 RBMS1 LSS QSER1 SLC25A37 RABL3 BCAR3 DENND3 BUB1B-PAK6 MLLT6 DIP2C EMC7 RHOBTB2 CDH5 PKNOX1 ALG6 ELF4 IGF2R HMCN1 SGO1 HNRNPU RORA PRICKLE3 SFXN3 DPH1 C3orf18 NFE2L3 TBC1D14 CLHC1 AOPEP XAF1 CCN2 CIAO2B CCDC122 TRAK1 NT5C2 NFIA LASP1 ME3 GALNT10 LAMA2 MB21D2 STX11 ZNF362 NCOR2 AMN1 GNL3 ABCG1 PIDD1 ROBO1 SORT1 SLC1A2 CD82 FUT4 ELL2 ICAM2 ZNF221 MAMDC2 AMZ1 EIF3G SYN3 BCL2L12 NPHS1 ZNF771 PRRC2C UPK1A TMEM14C CARD10 CD74 ZNF395 GCH1 KCTD1 TTC7A ZFP36 ARPC5 CIB2 MRPL34 ACOT7 BTBD9 PBX4 LACTB RBFOX2 BNIP1 RARG VNN1 FAM20C SLC38A5 MYBPC2 C12orf57 EIF4A2 GET3 RAB3A NOX3 C3orf52 MTX1 JAGN1 EPB41L2 FRMD4B DHX30 TFAP2A ARHGEF40 IGSF9 NOLC1 TET2 GIGYF2 SSBP4 NANOS3 VCL SLC38A10 PPP2R2A FAM89B ACAP1 CIP2A WDR1 CORO2A EIF2S3 RGS10 SEH1L TEF ERBB4 BSN RAB42 SGK1 IRF2BP2 KCNK1 NOC3L TICAM1 BAZ1A RRP8 HDGFL3 GORAB WNK3 TMEM163 PFKL BIN3 DLD RHOV CDH13 BHLHA9 YARS1 KRT7 ZNF827 RIGI DENND2D NRCAM YIPF3 PIK3CD TNFRSF10B NFYC HCST MLKL VPS33A AGPAT3 EDEM3 TJP3 IL27 SYCP2L PIEZO1 ASB9 NSA2 WDR11 GRN USP36 SUSD4 CNOT9 ELF3 B4GALNT3 SCAMP3 STRBP BTBD16 PDE8A RAC1 NFE2L1 TGIF2 EML5 HOATZ BMP1 SECTM1 GABRR3 NOTCH2NLB PTP4A2 REEP2 GJC1 STAU2 KCNJ13 DOCK4 DCUN1D1 ADIG GATAD2B TEDC1 ZC3H7A FAM110A SLC13A4 TIFA LAMC2 CAB39 SPNS2 LAMTOR2 SMURF2 KCTD11 CYB561D2 CFAP298-TCP10L WWC1 EPHA2 POC1A ZP4 RMP64 ZNF365 PTPN2 CHMP1A CHD3 RIPK2 ALOX12 PIK3IP1 CTBP1 IRF1 CDK16 DCLK1 KLHDC4 PCDH1 NDUFB7 SETD5 ARHGAP5 PLCL2 PRKN RAB24 PLAAT3 TTC32 RNF151 AMHR2 MEIG1 TXN2 LDLR CUX1 INS-IGF2 RHD RXFP3 EPB41 S100A3 PANO1 PPP5C TCTN2 UBASH3A MITD1 AZIN1 CIRBP RNLS SLC1A3 NEMP2 RAB27A GPC6 UPK3A FMNL3 GPBP1L1 NAMPT DRC3 AIFM3 AGPAT4 ZBTB26 ITPRIP MED26 TRPM8 WDR73 SCAP AGAP1 NNMT CCDC148 QTRT2 ALOXE3 SMG1 RAB11FIP1 PBRM1 RFFL S100A6 LAMA1 HNRNPL MCF2L2 AGTPBP1 CCR10 MAP4 KCNIP2 SLC26A1 ACSS1 LRRN3 KDM2B CREB3 SLC25A23 ZNF33A PLEKHA2 NFKBIA LRP12 KBTBD2 VWF ADCY9 HSPA6 FARS2 CFAP418 TFAP4 NLN C19orf33 MRPS33 C2orf15 PLAC8 SLC60A1 C11orf68 H2AJ DRAP1 KIAA1217 RNF207 PLK3 SOX15 HECW2 SLC16A3 DCPS CLN5 PAK1 PINX1 IL31RA IKZF3 DIABLO NOVA2 FARSA CAVIN1 RRAS MAP3K11 MAML2 SF3B1 DUSP8 PTCH1 HMGB2 BTN3A2 TSPAN9 HLA-B MYMK L3MBTL1 LARP6 SEMA4A TRABD2A PCDHGB2 SMG6 PPAN FOXA3 BGN TMEM205 PPAT TMEM167B IL17B TRA2B PRMT1 PTPN5 FST NOL3 NXPE3 TSPAN15 SLC35F3 FOSL2 ALKAL2 STARD13 CPA5 NRAS KCNIP4 GFM2 NOS1AP CDYL ETV4 TLCD1 MYLK CLEC2B NUTF2 ITPKC CDHR5 STAT6 RHEX ADD1 SUFU FGFR1 SPATA21 GPS2 FLII EXOC3L4 PTPRK TTI1 PLEKHA7 ZMYND8 CCNG1 KCTD19 ARID2 MBNL2 ATP2C1 CDK14 SRCIN1 UBB IGF2BP2 APPL2 HDAC1 NSD1 TRRAP SLC26A9 C12orf76 RHOA NUDCD3 WDR89 GPR107 SLC35G6 BCL11B AKAP13 KSR1 SIRT4 SYTL3 PHF21A ADAMTS9 TRARG1 AP1S1 CABIN1 UBE2Z NDRG2 LOXL2 NDUFS7 TBC1D5 PRDM5 MAP3K5 CD58 GPRIN1 RAD51B NUAK2 ICAM1 CWC27 PSEN1 ATP5MC1 INPP5E RNF217 FRAT1 DAP PDGFB TACC2 ZBTB7B CCR6 ACYP1 TRAF1 ARPC1B PDGFA NT5E DCAF5 HMGA1 CEP85 BCOR SIGIRR RPL35 PLA2G6 GOLGA6B SRCAP PAXX KYNU CHMP4B RALY SPTBN1 PNRC1 PSMB7 SH3BGRL3 KALRN SLIT1 MTHFD1 SGSH KANSL3 PDE4B MAEA RNF167 STX8 TCEAL1 CRTAM SLC37A2 NFXL1 CD7 GMDS COL18A1 SMIM29 BDKRB1 ST7 UXS1 SCN11A SHMT2 FAM151B RRAD CSDE1 HNRNPUL1 GRINA NFE2L2 ZFP36L2 FBRSL1 ANP32E WARS1 PCNX2 GATAD2A ADGRV1 TFF1 B3GNT7 RFXANK ADAMTS12 ATF3 ITGAM CS DENND2B DDX39A TRAM2 DOC2B NDUFB10 FNDC7 TMEM109 POLM LIMS1 DIS3L2 FRK APEH SIN3A CCDC9B PAK6 TSPAN4 EVC2 ZNF19 SYN2 ALPK2 ATP8A2 IGDCC4 PDLIM2 BAD APCDD1L TMEM123 ANO9 MORN5 AKR1B15 PTX3 CPXM1 NDUFA6 PNMA8B TNFAIP3 TOP2B ANKRD29 DYNLT3 DAGLA EGLN1 MED14 USP10 C2 RAPGEF3 MRPS9 H6PD MED27 BMI1 ARMH3 CPED1 HRH1 CANT1 DTNA SASH1 TTYH1 CPNE9 CDK17 SPPL3 CAMK2A IPCEF1 FRS2 VPS28 RABGAP1 TCF7L1 ANTXRL HPF1 GCN1 CYREN IFIH1 VGF KCNK3 WNT10B KLHL32 NR3C2 ATAD2B MARVELD1 ACOX3 ESPL1 CDC42SE2 CDKL5 SIPA1L1 SPATA13 SLC30A7 EFEMP2 PODNL1 PTPRZ1 GLRX MAP3K8 TMEM171 METTL2B SDK2 APBA2 FBXO46 ELAVL1 SAMD4A TEX14 CLIC3 LGALS3 RPL24 GOLGA6L4 CSPG4 COTL1 MEGF6 TP63 ABHD2 GXYLT2 CD2AP CYS1 PLA2G4F NAB1 RIPK1 ART4 GGA2 C16orf46 STON2 SLC1A5 MMP25 SLC26A8 LIPC HLA-DRB5 HIGD2B PLCD3 CEP295NL SH3TC2 PQBP1 FHAD1 CLIC4 APBA1 DOT1L LANCL2 PIGA AKAP11 PAICS TONSL RELA ENTREP1 NFIB ZNF407 RBPJ VDAC1 ETV6 LIMD2 SLX9 TPMT PCED1B TMEM140 ZMIZ2 CDK8 MAK PATJ ISM1 RPL10 PLXNB2 ZNF140 NOTCH2NLC GPR176 FBXO21 ACBD4 BCL7A NEURL3 SLC28A3 REPS1 TACSTD2 PTPRU CRLF2 VAC14 LMOD1 NADSYN1 LRRK1 PBX2 COL27A1 NAV2 MED12L CD27 CBLL1 TGIF2-RAB5IF JPT2 CEND1 ZNF436 ADAP2 C6orf62 LCP1 COL3A1 RASA2 CCDC97 KIF13A STRA6 CXXC4 GEM CGAS SLC12A7 TROAP NFRKB PHLDB2 TSPAN5 PRORP CPSF3 PML DCHS1 EMP3 TTLL5 CDK12 SFTPB ABCF1 TMEM72 ZPBP2 SLC36A4 CXCL16 FAM53B NAA80 BIRC3 MICAL2 SLC25A22 SS18 SAMD12 GTF2IRD2B BACH2 POMZP3 PPP1R15A ATP11C ZMYND15 PPARGC1A KRT72 RRM2 NOTCH2NLA ZNF670 BID C14orf180 UNKL SSH2 CSRP2 H2AC21 EMC9 ZNF718 TMEM265 PTPRG NEK6 ACOX2 NEURL1 PARP12 GRAMD1A BMP5 RAB5IF SLC9A8 SELPLG LHFPL2 PPP1R14D PPAN-P2RY11 ASB5 GAS7 TM4SF19 YEATS4 LIPT1 ST8SIA4 DTX2 POLR2B KYAT3 CFAP298 TNIP3 ABTB2 SYT12 XPO6 HHAT MEIS2 RFX2 CSK NDRG1 PSMB9 ZHX2 BIN1 PHLDB3 DNASE1L1 RAB35 STAT3 MEPE RNPEP N4BP3 TRERF1 PANX1 RAPH1 DLGAP1 MPND INPP5D HSPA4L BCAN CBX5 SH3GL1 APBB2 TIPE1 TCEA2 ATN1 SLC49A3 CSNK1D HMGXB4 BCAS1 MIOS ARFGEF2 UQCRC1 ESRRA ZDHHC14 PLB1 DIAPH1 IZUMO1 SDR16C5 KRT80 NCAN SPINK13 MED18 LPXN WDR48 DNER FXYD2 ADAP1 FOXK2 TRNP1 PRSS50 ATP2B2 HERC3 ZFR2 ADRB2 DOCK9 NSFL1C SLC5A10 BORCS8 ARHGAP22 MAP2K3 TMEM151B CYTH4 ASAP2 FAM184B EXD3 AMTN IQCJ-SCHIP1 ANKLE2 SH3RF2 BCR NR4A1 SLC13A1 FOSB TMEM14B PCDHGA1 PTPRE NDUFAF4 NPHP4 SMAD3 PFKFB3 SLC67A1 LGALS1 HTT FAM124A ZBED6 TRAPPC3 ASH1L ZBTB21 CHRM1 POLR1F FHL2 BCAR1 XPR1 NKPD1 PARP8 TAPBPL CRY2 TSPO GLCE IRAK3 GTF2IRD1 TGM4 PMAIP1 ZFPM1 TSPAN14 COL4A2 ENPEP GALNT7 COL5A2 MLLT10 GSN CDH2 ASMTL MS4A18 ZNF106 UPB1 PDZD7 NCK2 AMZ2 ENO3 IQCK KIAA2012 WWC3 CD4 P4HA1 TAPBP MAP3K3 MED11 DNAH17 PPP2R1B LTA CATSPERZ HNRNPF NDUFV1 RUNX1 ANO6 USP11 PEDS1-UBE2V1 SLC16A5 CSF1 ADAM12 DPEP2 SLC25A45 ODAD2 ANKRD34A IFITM10 CLIC6 CD8B ZMIZ1 TRIB3 FMN1 BTBD19 MTIF2 S1PR2 ZBTB14 WDR38 INHBC SLC26A11 SEMA3G ARSG CARS1 RNF216 RHBDF2

Column: mmc2.xlsx-GeneLists_231_PROMOTER-1691
Genes (1287): MPND CCN1 SHMT2 PAWR KLC1 TGIF2-RAB5IF TP53BP2 STXBP3 SMG7 EZH1 C4BPB COMMD3-BMI1 SAT1 EPB41 APBA3 TRIM8 CXCL8 MAP3K5 NMNAT1 DNAJC10 GAS6 FBLN2 AP4E1 ZBTB26 TSPAN4 MICOS10-NBL1 ATP23 WDR74 MAN2B1 TFDP1 MUC22 SHC3 KCNQ4 TYK2 ARRB1 PLA2G4C DHPS RNLS FAM111A IER5L SELENOM DRAM1 NNMT FBRS RBX1 NAP1L1 MTURN YIPF3 AHNAK GPATCH2L DENND3 IRF2BP2 TNNC1 INHBC CRLF2 VIM PTK6 CCDC107 PCDHGA4 FURIN BCL3 YME1L1 INF2 BAD MIEF2 KYAT3 CCDC9B WDR48 ERVV-1 MUC1 PRKCD DDX39A TMPO UXS1 DDX31 ANTXR2 VMA22 SPAG9 ANP32E PIEZO1 AGAP3 TUT1 LMNB2 NFKBIE N4BP3 ROBO4 TLCD1 ASH1L FXN KRTAP4-11 COQ8B H4C16 DNAH1 EGR1 NRXN2 PKNOX1 ARL6IP5 NDUFAF4 CATSPERQ SBNO2 AGPAT3 IL7 NFKB2 RTN4 PCNX3 ZBED6 HSPE1-MOB4 KLHL32 PARP10 CYLD EPN1 SLC31A2 ARF3 GNB1 TCTN1 AP4M1 MTR HLA-C GSTP1 RUSC1 ZMIZ1 NFE2L1 ATP5ME ATG16L2 INIP ADAM8 H4C11 CDK8 BBC3 TTC23L TAP1 KCNN3 RGL1 ADAMTS9 VSIG10L LHFPL6 CLIC3 GCA MAGOHB COX18 PSME2 SLC38A5 APOBEC3B ZNF664-RFLNA ZNF827 CSF1 HACD2 ZMIZ2 HLA-A NEURL1 ZNF664 TRIM55 CDC27 TGFB2 MRPS9 DDAH1 EFEMP2 SCAMP3 NAMPT NBDY PFKL HHAT RRAD STX8 FZD9 BORCS8-MEF2B PCDH1 RRAS RAB24 XAF1 RAPH1 CDH13 MLLT6 TTC28 TRIB3 PXK B4GALT5 CAST MRPL30 DDA1 ZBTB22 KANSL1L NR1D2 MCCC2 IL6ST CTC1 NSFL1C CCND1 BMP2K TOP2B PTP4A2 CCDC97 CXXC5 BNIP1 EDN2 LRP12 ATP6V0A2 WDR4 LDB1 HSPD1 CFAP91 TMC1 TAF13 ANXA8L1 GPBP1L1 MARCKS P4HA1 CLIC4 GPBP1 ZNF221 TMEM278 TPMT ARHGEF40 PPP1R15B CFB TPSAB1 MTX1 SHH TBC1D10A ZBTB14 PDCD5 GPR176 ATXN2L FUT4 PKN1 TLR2 POMK CCDC102A BMI1 MAP4K4 CIP2A CBX5 AMHR2 TMEM50A WNK3 RFX2 RIN1 PFAS GORAB GRN RNF126 VPS28 ESPL1 H2AJ GLRX5 ARL14EP TGIF2 BCL7A IMP4 MT2A STAT5A NCAN NOLC1 EMSY LIPT1 IFITM10 KLF11 C3 CBLL1 PI4KB SENP3 EPB41L4B CEMIP PCLAF EMP3 CHD4 LIMK2 DIABLO AMER1 HMGA2 ZNF697 ZFHX2 WDR11 RBMXL1 DZIP3 KLHL5 NMB CNN3 SPSB1 NFE2L2 CP CNTNAP1 PRSS50 NUAK2 RPS27A TNFRSF6B RCOR3 SKP1 ZNF565 IFIH1 ALG6 WNT10B NXT1 DIAPH3 TNF PPP5C GNA15 WAC QKI CD276 MYL5 HCST H2AC21 STARD10 RASA2 BIRC2 DIXDC1 SMIM29 NOTCH2NLB UPK3A FAM20C IKZF3 CCR10 TAGLN2 MMP1 SPATC1 STAP2 CFAP418 NDUFS7 PNMA8B NRARP NFE2L3 HSPA4L MGLL AXL GH1 EPHA2 LZIC PANX1 SMG1 CLIC6 STX11 APOLD1 USP3 NT5M ATP6V1A PLA2G4F ENKUR MYADM RHBDF2 LTB KCNN1 CHST15 STARD13 EIF1 SMARCC2 POLR1F SGO1 FKBP2 ZNF43 RAB35 ORAI1 MN1 MCFD2 TMEM265 SMARCA2 TICAM1 FDPS DCAF8 CXCL3 RELB SLC25A22 RP1L1 MMD MEIOSIN SLC30A7 PLAAT2 APEH ARL4A SPPL2A TROAP OLA1 SEC24A MED27 GFM2 SERPINH1 IZUMO1 IPCEF1 CDK6 CCDC93 TFE3 ITPKC NHERF2 ZBTB11 CLEC2B UBQLN4 PARP12 PRRC2C NFKBIA PIM3 METTL2B TRIM41 CAGE1 CRYM DTNA CEND1 B3GNT7 WDR38 COTL1 PRRT4 F2RL3 NEK6 PTPRU SPOP SMPD1 BRD2 RIOK1 GNG8 H2BC21 NFXL1 LGALS3 RIPOR3 BTN3A2 PGPEP1 ANKRD29 POLR2L MITD1 SLC36A4 TRPV3 PEMT CASC3 ACSS1 DARS1 NFKB1 CPED1 MEIS1 NUAK1 ABHD8 TRAF3 TRIB1 ZC3H12D MEPE HLA-B HARBI1 RWDD2B YTHDF3 COMMD3 CS ZNF763 BCL11A FCHO1 TRAF1 IL15 CNOT9 PLEKHA1 CYREN BTBD19 ZNF366 CIRBP KLHL30 G3BP1 TNFRSF9 OPA3 H6PD PNRC1 TNFSF13 THBS3 ABCC4 EVC LRRC49 C12orf57 GPX1 SCN4A SPATS2 DGAT2 ADGRA3 CRB3 NFIC CCDC122 RHD SLC1A5 MYBPC2 C1S ACOX2 NSA2 RGS10 FARSA VRK1 GRAMD1A SYS1 CDK12 GLCE NFKBIB KLHDC9 TMEM248 CYFIP1 ZNF670 IFNGR2 ZSWIM4 PAGR1 CACHD1 P2RY11 FOXP1 CCDC191 MMAB ICAM1 USP11 ZFP36L2 C11orf68 FBXO32 DUSP8 ADRB2 CDC37 ABTB2 CIMIP5 SEC16A SLC52A2 NOC3L AIFM3 MASTL TAPBP SOX15 NIBAN1 RPP40 FMNL1 MAP4 LIF SHISAL1 SLC17A9 EMC7 ZNF267 TAF4B JUNB SUN2 ACYP1 ZC3H11A NANOS3 CD58 TIPE1 SSTR2 PFN1 SAA1 FOXP4 LPXN EVC2 R3HDM2 RPL10 SLC37A4 BID ELF4 RIGI C1D VASN CRY2 CTDSPL ZNF106 KMT2E FBXL6 GATAD2A SKIDA1 GTF2IRD2B S100A4 THBS1 CCDC159 PQBP1 HPF1 PLCD3 RHOV CYB561D2 ATP5MC1 HSPG2 EPB41L2 DIPK1A NAB1 POGLUT1 ZNF146 ZC3H12C ZBTB10 PRMT1 CHD3 NDE1 CCNL1 BCR GTPBP2 IRF7 TTYH1 LY6K APLF MT1F FLII AMTN FAM186A SLC52A1 RAB29 IKBKE BHLHA9 HAS1 TMEM132A CFAP298 UPP1 SLC35G6 ASB9 UMPS TRIM2 MEIS2 SMURF2 IL40 DLD IL23A EIF2S3 C2CD4D RNF207 RRP8 VAV1 PIK3IP1 ELL2 METTL21A KCNS1 PITPNB PDLIM2 MRPL34 ZFAND3 WDTC1 C6orf62 FAM167A PTMA TTC6 MAN2C1 CFAP298-TCP10L ELF3 LAMTOR2 ZNF140 RFX5 RFXANK CALR ARHGAP12 EDC4 CPNE9 FANCI TTC32 PIGA MLLT3 HYAL3 WDR83OS TESK2 ART4 JAGN1 CKM HNRNPU TMEM171 CLK4 BRAF TAPBPL CITED2 BACC1 SFR1 TMEM63B DPP3 ADAMDEC1 ZBTB25 NEMP2 TMEM205 CXCL1 CD83 LACC1 SSBP4 HILPDA PTPN2 CFAP52 C3orf18 RPS28 CXXC4 FLOT1 C5orf15 NAA38 MVK KDM1B ASB5 PSMB9 EXTL2 SPNS2 MXRA8 SF3B1 TMEM98 DHX30 ZFPM1 NDUFA6 PTX3 LRCH3 BCL11B SEPTIN8 SWAP70 ZPBP2 SLC26A8 ETV7 BCL9L USP37 TRAF4 EIF5A MAK PRR29 PAK1 SLC26A1 NR3C2 H2BC5 CYB561 SGSH HS6ST1 CFLAR CCDC3 EDEM3 GTF2IRD2 ZNF3 PDE4A NAA80 ZBTB21 GPR162 TANK CSF2RA HIP1 BCOR ELFN2 PPP1R14D LRRC58 CLGN ZNF605 PPP1R15A KCNK9 KYNU KLHL36 RMP64 SYNPO ZNF688 RPS2 TCF7L2 MAP3K11 CASP10 CDKL5 SH3BGRL3 C19orf33 CLHC1 HIVEP2 RELA NDRG2 RHEX MCM7 SRGAP3 NDUFA7 ZFP36L1 CHMP4B CORO1C PHF21A MZF1 PDZD2 RAB5IF SIGIRR TTC27 ANP32A PTPN6 RAB3A EIF4A2 TSPAN15 PDE6D WRAP53 MYBPC3 CLN5 KCNJ13 SLC25A48 GEM LSM14B TRIR EPB41L1 THOC1 GADD45B ARID2 TFPI2 KLHL22 PLAU ALAS1 IGDCC4 LRRIQ1 TSPAN19 FRAT1 TRIM47 PCDHGA5 PDZK1IP1 BNIP3 CLDN4 FAM124A PDGFRA SLC1A3 ZBTB7B TJP3 TCF7L1 CDK3 GADD45A MTMR14 COPS7B KLHL21 TPPP3 DCLK1 DENND2A S100A5 SIRT2 KMT2C MESP2 GPATCH4 GNA13 PRELID1 VSTM2L RIPK2 DMXL2 DPEP2 HES1 DST SCN11A DOC2B LSS CNOT12 CEP135 FTH1 TSGA10 TJAP1 NRM ECE1 PHLDB1 CSRP2 GPRIN1 POLRMT APCDD1L SRCIN1 MLLT10 QTRT2 INPP5E ANXA2 PAXX S100A6 EBI3 GABRR3 HSPE1 PLEKHG3 CRAMP1 POLR1C TACSTD2 DUS1L LRP4 ZMYND15 MPRIP PPARGC1A AP1AR DYNLT4 LGALSL ATP2C1 MRPL14 SAA2-SAA4 TMEM95 KLF12 ARSG SMURF1 FBXO48 NFKBIZ OVCA2 SLC8B1 IMMP2L SETD5 SLMAP SIAH1 PBX2 LRP2 CTSS H1-10 LACTB DNAJC8 FAT4 GNL3 RPEL1 FOXA1 SUCLG1 RNASET2 CEP83 VEZF1 EMC8 UBB VEGFA PTPRM H1-4 NOTCH2NLR ECT2 PARP8 WWC3 HNRNPL MRPL54 HROB PRRT2 NKPD1 CTBP1 CDC20B SMG9 RNF213 JADE2 SS18 ITSN2 COX4I1 STRN FOSL2 ALPK1 PANO1 PSAPL1 ZNF566 CD7 SLC3A2 KLHL25 NFAT5 TIMM17B WDR89 CEP192 COL7A1 NAA50 RNF150 FAM110A CYC1 TFAP2A NFKBID MAFF AVPR2 BHLHE41 CD74 MMP9 CCN5 UBA52 ZFP91 WDR83 GPR37L1 GTF3C4 EMC9 IL6 TPM4 GRINA CYTH2 RTN4RL2 PLPP4 ANKRD46 SLC25A23 HBS1L SPATA21 PDZD7 ABI1 KBTBD7 TNFRSF4 PLAC8 DENND4A PLLP RHBDL2 STIM2 TIFA TNFAIP3 PER1 PPP2R2A PPAT USP12 POLM BORCS8 CANT1 NOL3 TMEM69 PAK4 H3-3B NPRL2 FMNL3 ALKAL2 TPT1 HDGF IQCC ANKRD33B HNRNPA1 AIM2 RAB22A ASGR1 PGBD4 FCHSD2 H2AC20 CHD2 MARVELD1 USP49 INO80C ENO3 POLR2A MICOS10 PATL1 TM4SF19 PLCE1 MAGI1 USP45 ICAM2 GGT5 ZHX2 PRDM8 MARF1 TBC1D12 MT1B FOXO6 CCNG1 SLC43A3 SLC35H1 UST ZNF33A CA11 ESRRA RAB27A IFNAR1 NUP153 LAMC2 FST CGAS SNAP23 ACSL1 REL OAS3 DEPP1 KBTBD2 SLC75A1 RXFP3 PDGFA NEK8 MYH9 ATG13 MAML2 LIPJ CST1 PARK7 FLNA TIAM2 ZBTB1 STAT6 TSG101 SNAPC4 KCTD11 MIOS EEF1A1 IPPK EHD4 TPP1 CXCL14 DRAP1 USP36 CDK17 POLR2J2 RNF217 TINAGL1 OGDH C2CD2 KLF10 ACBD5 AKNA ZNF595 NBN PTGER4 DLX2 ABCF1 ZNRD2 DOT1L CXCL2 DHRS7B TFF1 HMGB2 HIVEP1 ELMO2 SEMA3G CAMK1D LAMB3 AJUBA CD82 ILK ASMTL ERAP1 BMAL2 TCEA2 AKR1B15 ATP5IF1 CABIN1 CRIP1 UBA3 IL32 ME1 RASSF4 S100A10 SHCBP1L PKM ZNF658 LPP TNFRSF10B PPP1R18 IER3 BAZ1A PAICS CTSC PPIF SIRT4 GKN1 ZNF678 IFT140 PEX7 TNIP1 VPS37B DYNLT3 ANKLE2 GALNT18 APBB2 SEC23B COL12A1 NOTCH2NLA MED18 TRAF2 CCDC92 CCDC28B TMPRSS9 ARPC1B DNAAF2 WDR73 BHLHE40 BPHL MAD2L1BP LOXL2 CPXM1 NT5C NECAP2 NOTCH2NLC ERN1 ZBTB4 TMTC2 CXorf38 NDNF MAP3K8 RBPJ STING1 PLIN2 SLC35E1 NRAS ARHGAP22 NOP53 RNASEK MAZ ATXN1 ATP11C CLTC KRTAP4-8 MPDU1 TP53 DTX2 MAP2K3 STAT1 ZNF436 MARCKSL1 NEURL3 PRDM11 TRAPPC10 DOC2A ARHGAP39 SYT1 SLC26A11 ATAD2B AMACR SLC25A12 FNDC3B PCDHGB2 FDXR LIMD2 PHLDA2 BEND6 NEDD4L UQCRC2 PRKCE LIX1L INTS3 ODAD1 ZNF641 CFAP54 ZNF718 EHBP1L1 PBRM1 KDM6B RPL39L DUSP4 GPR137 SEMA3B ZNRF1 MICAL2 PHLDA1 RAP2C RNF151 PRR14 MLKL KCNN4 SAA2 NOCT HMGXB4 EML2 MAFA SDC4 FSCN1 CBR3 RNF220 SCAF1 IRF1 MID1IP1 CKAP4 BIN3 CXCL16 UBN2 MAPK14 SLC41A2 MAP4K2 ZC3H12A PRICKLE3 DUT QSER1 RSRP1 RBM27 PAN2 TCEAL1 NDRG1 TBL1XR1 IRF2 COL3A1 B2M TMEM247 OPTN PPID TRIM25 ZNF362 MAMLD1 PLA2G6 SEMA4C KRTAP3-2 LGALS1 SFXN3 FAM89B S100A3 YEATS4 FBXO46 AZIN1 UBE2H TRIP4 ZC2HC1C CELSR3 SLC9A8 BIRC3 ACBD4 CREB3 ZNF639 TLN1 HEMK1 SLC13A3 GATAD2B TRARG1 LDLR PHF10 LARP6 SAMD14 CDKN1A NFIX YJU2 RAB42 ZFP36 CREB1 ARPC5 BTN2A2 SIN3A CDV3 C16orf46 AMZ1 AKAP11 IRF2BPL WWC1 NHS AKR1B1 BICC1 SLC16A6 SH2B3 RHOF TRIB2 RNF31 WNK1 ARHGAP24 SDR16C5 MRPS33 TMEM151B NOTCH2 MSANTD3 GET3 PTPN3 NINJ1 MUC2 TEDC1 AGBL5 VGLL4 NDUFB7

Column: mmc2.xlsx-GeneLists_231_PROMOTER-19
Genes (14): MUC1 JUN SBNO2 FOS GH1 H1-4 FLOT1 H2BC5 LYL1 DDAH1 CDC27 CCN2 CCN1 IER3

Column: mmc2.xlsx-GeneLists_231_PROMOTER-59
Genes (45): ZC3H12C B2M PEX7 CKAP4 LIF GPBP1 FBXO48 CDC27 CFAP91 SHH GH1 APLF TNIP1 HLA-DRB5 KCNN1 FAM111A HLA-A ZNF664 MTMR14 DIPK1A IMMP2L SLC75A1 ZNF664-RFLNA CD83 CA11 RCOR3 TNFRSF6B BCL3 JUNB PRRT2 CCDC92 CKM WRAP53 MAP4K2 EGR1 TP53 NFKB2 CEMIP PAGR1 TNFSF13 ATG16L2 REL CCDC107 SENP3 MUC1
